Gene lists read by software from the paper's tables and supplementary files (Rummagene). Names were converted to human gene symbols, whatever the organism studied; row order is not kept.

Genes (6): BAG6, C6orf47, CLIC1, GPANK1, MSH5, PRB3
Column: pone.0116164.s017.xlsx-Sheet1-Table_S6; pone.0116164.s014.docx-1-Groups
Caption: given to the few suspect lines (see below) (Fig. 1, S3 Fig., S4 Fig.). **S6 Table**  Overview of Köppen climates prevailing in Structure inferred groups. Variety - number of different climates within the group; *the few geographical outliers were not removed. (XLSX)(XLSX)  Click here for additional data file

Paper: PMC4277474
